Source: Rummagene, which extracts columns of genes from supplementary tables. Genes are given as human symbols even where the study used another organism, and not in the table's order.

Genes (9): WT1, NFKB1, YBX1, HIF1A, SP1, TP53, RELA, KLF4, JUN
Column: Table4.xlsx-Activated_TF_FC_0_6-TF

Genes (13): USF2, STAT3, HIF1A, YBX1, JUN, TCF4, WT1, NFKB1, SP1, TP53, RELA, USF1, KLF4
Column: Table4.xlsx-Activated_TF_FC_1-TF

Genes (5): RELA, NFKB1, MYC, CREB1, E2F1
Column: Table4.xlsx-Repressed_TF_FC_-0_6-TF

Genes (7): HDAC1, RELA, MYC, NFKB1, E2F1, PML, CREB1
Column: Table4.xlsx-Repressed_TF_FC_-1-TF

Genes (8): HMGCS1, ACTB, LDLR, GUSB, SCARB1, CLTC, SOAT1, HMGCR
Column: Table1.xlsx-Лист1-Unnamed_0

Paper: PMC12722821
